Paper: PMC5090865 (part 2 of 3)
Source: Rummagene, which extracts columns of genes from supplementary tables. Genes are given as human symbols even where the study used another organism, and not in the table's order.

Column: srep36325-s2.xls-table_s1-Unnamed_28
Caption: Supplementary Dataset 1
Genes (196): CCKAR RYR1 PTGS1 P2RY2 ABCC8 MAPK14 SREBF1 IL15 MAN2B1 PENK KCNJ2 SLC12A1 GP9 RHO SCN4A FGFR1 KCNE1 PRL F9 ESR1 BDNF THBD PYGM GPX1 DPP6 F2 RYR2 DBH SLC25A4 GNRHR SCN1B HTR2A CHRM3 HSPA2 KCNH2 AGT EGFR CACNA1A TH ADH1B KCNE2 CRABP1 CACNA1H CYP2A6 GLUD1 LDHA NPY1R KCNA5 HSPA4 COMT SCN5A F3 GABRA2 SHBG SLC12A3 IL1A HTR3B TP53 SLC25A6 UGT2B15 ACP3 PPARG CXCR2 ITGA2B FN1 UQCRC2 PRKACA HMOX1 IRS1 CYP11B2 TPO SLC6A4 SCN7A TYR HTR6 CFTR ANPEP CACNA1F ADCY1 LEP NAT2 POMC ATP1A2 TYMP IL6 POLG CHRNA4 CYP3A4 CREBBP SLC2A4 CHRM1 KCNQ1 SDHB CRP DPP4 JAK2 GAA PTAFR TNFSF13B PFKP KCNJ3 ADRB1 ACO2 CYP2C19 NPY IL4 AKT1 HTR2C AGTR1 PPARA INSR HBA2 MTHFR KCNQ3 ITGAM TNNI2 CYP2E1 FECH PAH NCOA1 ALPP ABCC2 AQP2 PRKCB MME KCNQ2 PLAT DRD3 LTB4R BCHE GSDME HTR1A CYP2B6 POLB PTGS2 STAT3 ENPP1 HGF ADRA1D GRM1 NQO2 GABRB2 TNF ALB LRP2 CAT SCN8A PLG TPH1 UBC ELANE TLR7 PDE5A CHRNA2 HCAR2 ALOX12B BSG CYSLTR2 CYP17A1 CCND1 TBXA2R HTR2B SLC2A1 SERPINE1 SCN2A TSPO MAOA MPO SCN1A IGFBP1 AOC1 SIRT1 STAT1 CYB5R3 CYP2D6 MAPK3 ACHE FOS KCNJ5 LPL CA2 HPRT1 APOE GRIK1 VDR PLCB1 GABRA1 AR PARP1 ALDH1A3 CACNG6 TCIRG1 ABCB1 KCNQ4 HTR3A CALM2

Column: srep36325-s2.xls-table_s1-Unnamed_29
Caption: Supplementary Dataset 1
Genes (205): P2RY2 KCNE2 ADCY1 SERPINA6 JAK1 SREBF1 TNF CXCR4 CYP2B6 HGF IDE KCNE1 CDK7 GRIA1 RYR2 TNFSF11 CCL2 ADCY4 DRD3 HRAS PAH TYMP EGFR KCNJ9 HSPA5 SCN5A CYP2D6 SLC12A1 SCN2A CYP2E1 ANGPT1 TH AVPR1A CYP2C19 HBD SLC10A2 AGT HRH3 STAT1 MAN2B1 PTH2R SCN1B EDN1 KCNQ1 CACNA1F CD36 COMT RHO CHRM2 SCN4B CHRNA4 SCN11A ALB BCHE TYR SLC12A3 ESR2 HBA2 CHRM1 ACE ATP1A2 LEP PLAT PTAFR KDR CA3 TPO AVPR1B ATP6V1A ABL2 KCNH2 CTSG HTR2C CFTR PPIA IRS2 CPB2 NR3C1 IL10 KCNJ10 CACNG3 TCIRG1 GNRHR SCN3B PTGIR CYP1A2 AR CACNA1C MAOA FECH TGFB1 CA2 HSPA2 MPO FLT3 GP9 SLC2A4 MAPK3 AKR1A1 ADCY9 GABRA2 CALM2 POLG ADRB1 OPRM1 SDHB SCN10A PTGS2 MMP9 HTR1A HTR2B PARP1 CYP2C9 HTR6 SLC25A6 NPY FGFR1 PDE5A ABCC2 MTHFR ABCC8 HCAR2 CYP27B1 MYC POMC IGFBP1 SHBG HSD11B2 UQCRC2 GOT2 THPO IL6 CRABP1 KCNQ2 JAK2 LRP2 ERBB2 GRPR HTR3A PPARA SCN9A RYR1 GRIK1 HTR2A REN EPHX2 KCNMA1 LCK DBH LGALS3 CALM3 TSPO KCNA5 F9 HSPA4 ITGA2B HSPA1A AKT2 FOS AOC1 CYP3A4 APOE KCNQ4 AQP2 VDR SLC6A4 PPARG GLUD1 KCNQ3 LPL CACNA1H RGS2 ATP4A ESR1 POLB NCOA1 AGTR1 INSR KCNJ2 ACHE HPRT1 TLR7 FFAR1 ENPP1 GSDME ALOX12B CD19 UBC CCKAR SERPINE1 SST SNCA PTGS1 APP PFKP SCN1A AKT1 CYSLTR2 RET APOB SCN4A F7 CYP11B2 GAA GABRA1

Column: srep36325-s2.xls-table_s1-Unnamed_30
Caption: Supplementary Dataset 1
Genes (198): BCHE FYN ALOX12B MPO KCNQ4 MAOB POLB ALPP ANGPTL4 FKBP1B CYP2C19 EDNRB ATP12A INSR ESR1 PTH F9 MAPK1 TNF KCNE2 HSPA5 PLAT SCN5A COMT SCN1A ALB ACE AVPR1A ANGPT1 PLA2G1B LEP GRIN1 SERPINE1 CHRNA2 KCNQ1 FN1 AR MMUT SHBG CYP2B6 POMC HSD11B2 SLC12A1 NT5C1A IRS1 PAH IL1B POLG PARP1 CACNA2D4 HTR2A HCAR2 CYP1A2 BDNF KCNQ2 GOT1 YWHAZ CACNA1A TYR NOS3 FECH SLC6A4 AKT1 CALM3 ADRB3 HSP90AA1 MT-ND3 NOTCH1 PTGS1 PRL CYP2E1 ADCY5 ALOX5 JAK2 PFKP KCNJ3 ADCY7 SLC2A4 HBA2 DRD3 RARA RYR1 IL6 EDN1 CA2 MMP2 RAC1 ENPP1 MAPK3 HTR1A SCN2A MTHFR OPRM1 SRC CACNA1H P2RY2 HSPA4 GAA FGF4 HSPA1B CHRNA4 SLC25A6 TTR TLR7 GSDME IFNAR2 TSPO SST SNCA EGFR AOC1 TACR2 GP9 HPRT1 KCNH2 GGCX SERPIND1 CYSLTR2 CYP2D6 MMP9 ERBB2 GOT2 AKT3 UBC OPRK1 ABCC2 PDE5A REN SCN1B GLA LRP2 MAN2B1 DRD2 ABCC8 AGTR1 F2 PPARG UQCRC2 DBH ACHE VDR SDHB HTR3A GABRA1 GAL ABCB4 KCNJ2 CD38 KCNE1 ADRB1 CRABP1 HGF MAPK11 PLG ATP1A2 AKR1A1 ADCY1 CACNA1F APOE CYSLTR1 HSPA6 CALM1 PRKCE ALPL SLC12A3 KCNA5 HTR2B ARG1 PTAFR FGFR1 IGFBP1 GLUD1 IL2 LPL CCKBR FOS PPARA MB AQP2 CHRM3 CACNG1 RYR2 SCN3A ACO2 ADCY2 PRKCD CD36 RHO KCNQ3 ITGA2B TPO CYP3A4 HTR2C ATP6V1A NOS1 FLT3 SERPINC1 TYMP

Column: srep36325-s2.xls-table_s1-Unnamed_31
Caption: Supplementary Dataset 1
Genes (200): SCN2A LEP GABRG2 CYP2D6 COMT CYP11B2 BCHE ABCC2 KCNQ1 PTAFR CACNA1F TNF GCGR CYP11A1 PRKCD HTR3A SCN11A CYP2A6 CYP1A2 PPARD MAPK3 AQP2 AGTR1 HBD PLA2G2A F13A1 REN ERBB3 HMGCR HPRT1 JAK2 SLC12A1 PLCB1 IRS1 CACNA2D4 MMP9 RYR1 DHFR FYN RHO CXCL8 GHSR TSPO DPYD KCNQ3 HSPA4 ATP1A2 PTGS2 CXCR4 KCNJ5 BCR POLG GOT1 ITGA2B ADRB1 EGFR ESR1 SOD1 DRD2 GSDME TPO SCN3A CD276 TDP2 POMC SCN5A CACNA1C ANPEP PTGS1 CHRNA2 GP9 HGD HCAR2 SELP ALB ADH1A ACE KCNE2 GABRB2 TGFB1 ALPP CACNA1G IL6 ERBB2 SERPINE1 AOC1 CYP3A5 IFNG MAN2B1 SCN1A ELANE ADRA1B PPARA GABRA2 JUN KCNQ2 UBC PLAT CTSG ADCY1 SLC12A3 INSR HTR1A CFTR SHBG IL10 KCNMA1 CFD HSD11B2 CRABP1 VDR DRD3 CACNA2D2 OPRD1 F9 HDAC4 IAPP KCNJ2 TBXA2R CYP2E1 AKT1 AGTR2 CYP2C9 GAA GABRA1 KCNE1 DPP6 PFKP ADRB2 CA2 PTPN1 MPO RYR2 CYSLTR2 ALOX12B POLB PDE5A CCR5 LDHA AR FGFR1 PAK6 CHRM3 ACHE TH TYMP APOC3 MTHFR GLUD1 ABCC8 PPARG CYP3A4 TLR7 HTR2C SLC6A4 ADCY10 HTR2B CD40 MCL1 NRP1 KCNH2 CYP2C19 HSPA5 SERPIND1 FLT3 LPL CACNA1H AGT IMPDH1 KCNA5 CALM1 SLC25A6 HTR2A CYB5A CHRNA4 MAOA CAT MAPK8 CHGB CD36 GOT2 ITGA1 TK1 CDK9 DBH KCNQ4 GRIN2A HTR6 GNRHR SREBF1 NCOA2 FECH LRP2 ARG1 GPT TYR UQCRC2 SCN1B KCNJ9 CYP3A43

Column: srep36325-s2.xls-table_s1-Unnamed_32
Caption: Supplementary Dataset 1
Genes (196): PDE5A TDP2 VWF G6PC1 KCNQ2 TLR7 ALOX12B KCNQ3 AR TSPO SERPINE1 CDK4 KISS1R ANPEP PLCB1 CHRNA4 PLA2G2A ACE KCNQ4 CTSG HSPA4 SIRT1 AGTR2 ALDH1A3 CXCL8 CALM2 BCHE PFKP ANGPT1 IL3 MT-CO1 SCN2A ITGA2B PRKCB GLA MAN2B1 PTGS1 ALPP AGT ADRB1 TYR HDAC1 KCNE2 MME VCL PIK3C2A GNRHR CXCR2 HSPA6 GOT2 BGLAP COMT CYP3A7 KCNJ11 SLC12A1 SDHB DRD3 PPARA FECH ALB PLAT HTR2C TH APOC3 SLC2A4 VDR MPO KCNA5 MMP9 TYMP TBXA2R BDNF CSNK2A1 TNF MTHFR MAPK3 ALPL SLC12A3 PTH BACE1 SHBG ATP1A2 ESR1 CYP3A43 HTR3A AKT1 POLB INSR CYP2D6 NTSR1 AKR1B1 IRS2 HSD11B2 CCL2 SCN4B PGR IL10 G6PD AOC1 EGFR SLC25A6 HTR1A PPIA DBH RHO DHFR HPRT1 AQP2 SCN5A CYP1A2 HBA2 SELP SREBF1 F9 MAOA CD19 CACNA1S HMGCR SLC6A4 CRABP1 GSDME ABCC2 PPARG HTR2B HTR2A PARP1 KCNQ1 SLC1A2 LRP2 ITGAM ABAT CLCN2 CACNA1C HSPA2 IL6 ERBB2 RYR1 TPO CA2 GLUD1 KCNH2 KCNAB2 TNFRSF1A ADCY4 SCN3B CYP2C19 CACNA1H CACNA1F CCN2 AGTR1 IL2 SCN1A ADCY3 SST SCN3A THRA LYZ PLAU DPP6 ABCC8 PRKACA RYR2 CASP9 POMC MMP2 FGFR1 ACHE KCNJ2 LPL HCAR2 IL1A ITGA8 KCNE1 F5 GABRA1 JAK2 P2RY2 GUCY2C GP9 TGFB1 UBC ADCY1 POLG UQCRC2 FYN MAGEC3 CYP2E1 CHRM1 DRD2 TACR3 CYP3A4 MMP1 GAA LTB4R PTAFR CYSLTR2

Column: srep36325-s2.xls-table_s1-Unnamed_33
Caption: Supplementary Dataset 1
Genes (199): ALPP PAH TYR ABCC8 HSPA4 HBA1 P2RY12 VCL TLR7 SCN5A F2R IL6 FECH F9 HTR2B TACR3 FN1 HSPA1A CYSLTR2 GCGR SELE KCNQ3 TSPO UQCRC2 PIK3R3 F2 CALM2 GP9 HSPA6 SHBG HGD GSK3A HIF1A NR3C1 LCK ESR1 CYP2B6 SCNN1A RYR1 MAOA HTR2C KCNH2 CYP3A4 POLB PLAT ATP1A2 IL2 AKT1 SLC12A1 LRP2 KCNE1 CD86 TLR9 CYP11B2 GAA CYP27B1 POMC HRAS LPL SCN10A AQP2 MTHFR AGTR1 TTR F5 TNF FOS SULT2A1 FGFR1 GOT2 PPARA ITGA2B GLUD1 SLC6A4 SCN1B CRABP1 CALM3 MPO CYP2E1 SST KCNE2 SLC25A6 SERPINE1 ALB HP PTAFR RHO OPRD1 CYP1A2 DPP4 IL23A TYMP FLT3 CTSG STAT3 CACNA1H AURKA IL18 LTB4R HBA2 PPARG JAK2 GNRHR AR CFTR CXCL8 DBH HPRT1 MAN2B1 LDHA MC4R GRIK1 CACNG3 ALOX5 HTR2A TOP2A LAP3 KCNJ2 BIRC2 ABCC2 CCR7 TDP2 TGFB1 KCNQ1 CHRM3 KCNQ4 ENPP1 ALPL HTR3A CYP2C19 EGFR KCNQ2 SCN1A GHSR HSPA1L SREBF1 AKR1A1 GSDME TP53 CYP2D6 SCN2A ACE SREBF2 SCN8A BCHE COMT IL1A ADRB1 ABAT PTGS2 PLCB1 RYR2 DPP6 PDE5A MAPK3 ADCY1 MMP2 PRKCB GRIN1 ANXA2 CACNA1F APP GABRB2 ALOX12B NPR1 GSTM2 KCNA5 PARP1 CA2 CD80 HSP90AA1 HTR1A DRD3 EGR1 IRS2 CLCN2 POLG NOS2 SLC12A3 CHRNA4 PTGFR AOC1 ACHE INSR HBD VDR TPO ESR2 PTGS1 AHCYL1 HSPA5 DRD2 CMA1 PFKP GABRA1 P2RY2 GRPR PYGM HCAR2

Column: srep36325-s2.xls-table_s1-Unnamed_34
Caption: Supplementary Dataset 1
Genes (199): CACNA1C ADRB3 HLA-B MPO KCNQ3 NAT2 NPR2 PDK3 HSPA6 COMT TDP2 TSPO CHRNA4 SCN2A CYP2C9 KCNJ5 SLC2A4 CYSLTR2 CYP2E1 CALM1 SCN2B CCR7 HSPA1B CACNA1S TYR ACLY PPARG ICAM1 FECH HSPA4 PTGER4 EGFR LPA CYP27B1 CASP3 NPY2R DBH KCNJ9 KCNE1 RHO PLAT TLR7 PTAFR UGCG ADRB1 ESR1 SLC12A1 ABCC2 ALB HCAR2 EDNRB SLC25A6 HSPB1 ADCY1 UQCRC2 KCNJ2 CYP2D6 NHERF1 CYP2C19 AQP2 HTR1A VDR AR SLC12A2 PLA2G2A JAK2 CFTR KCNQ2 LCK HPRT1 GNRHR MTHFR ACHE AKR1A1 HSD11B2 GABRA1 SHBG CYP3A4 TP53 IL10 POLG SCN5A CA2 PAH FLT3 PARP1 TPO IL1B GAA GP9 PPARA SCN10A SCN1B HTR2B SLC12A3 KCNQ4 NOS3 AGTR1 CYP2A6 HTR2C NR1H2 ACE AVPR1A VWF HSPA1A POMC MAPK3 CTSG CYP1A2 SCN4A GCGR ABCC8 UBC SCN3A TH GLUD1 CALM3 ATP1A2 ADRA1B ARG1 CPB2 PDE5A SREBF1 ADRA1A SERPINC1 EDN1 PTGS1 RYR2 GRPR TNF LPL HBA2 ITGB7 HTR2A HRAS HTR3A CACNA1F REN AOC1 TNNC1 POLB CAT MTTP SCN1A OPRM1 IL6 FN1 CPT2 TYMP AKT1 KCNE2 MMP2 FOS CSF3 ALOX12B ALPL GHSR SERPINE1 JUN UNG FYN KCNA5 CHRM3 GGT1 SRC CYP1A1 GSDME FGFR1 CACNA2D2 NR4A1 CRABP1 CD4 MAN2B1 AGT HBD GRIK1 KCNH2 MAOA ITGA2B HMGCR KCNJ10 KCNQ1 NOS2 RYR1 RAC2 SLC6A4 LRP2 ANPEP CACNA1H BCHE PFKP SST INSR DRD3 HSPA2 CHRNB2 MMP14 CYP11B2 MMP9

Column: srep36325-s2.xls-table_s1-Unnamed_35
Caption: Supplementary Dataset 1
Genes (207): HCAR2 PTAFR TDP2 IL1A KCNE1 KCNQ3 EDNRA HTR1A AKR1B1 LDHA RHO PRL PTGS1 UGT1A1 TPO HBA2 ATP1A2 PTPN12 HSD11B2 CYP3A4 ALOX5 LPL ENPP1 OPRK1 MAPK3 BCHE VDR CHRM1 JUN CACNA1F KCNA5 GRIA1 SDC2 GYPA GCK AKT3 AKT1 CPT2 GNRHR HTR2C UBC PFKP TYMP ABCB1 NR1I2 SLC6A4 IL6 DHFR PENK HTR2A GRPR ADRA1B MTHFR F9 MPO SCN2A CYP2A6 PLAT FLT3 CYSLTR2 ALB ACE TP53 CYP2E1 SLC25A4 IAPP CA2 EDN1 ACHE ITGA2B CALM1 HSPA4 TH MME CRP SLC2A4 MTTP DRD3 RET EIF2AK2 PPARG IFNAR1 FKBP1B RYR1 GP9 TACR3 RYR2 CYP1A1 CYP2D6 ABAT GOT1 EGFR CHRNA4 UQCRC2 POLB KCNQ1 CYP1A2 TYR PTGS2 TACR2 PARP1 MMP9 MAOA CASP3 GHSR SCN5A MTOR JAK2 PDE5A FGFR1 SST ARG1 AKR1A1 APP ACE2 GAA TCIRG1 CREBBP INSR ABCB11 AOC1 SELP NQO1 OPRM1 GPX1 FN1 ABCC2 CHRNB2 LAP3 GABRA1 CACNA1S HSPA1B SCN8A HRAS CTSG DBH AVPR2 AGTR1 CRABP1 POLG DPP6 FOS CACNA1D CASP8 KCNH2 HBEGF COMT HPRT1 SCN1A HTR3A HIF1A HSPA1A SLC12A1 AR POMC SLC25A6 CACNG4 FECH SCN2B KCNQ4 NFKB1 GABRA2 ABCC8 PRKCB SLC12A3 CFTR MAN2B1 LRP2 HTR2B EPO SREBF1 GSTM1 IL10 HSPA2 NOS1 CDK7 HMGCR ADRB3 KCNQ2 TSPO TGFB1 CYP2C8 IL2 CYP2C19 F2R GLUD1 GLA MAPK1 ADCY1 CACNA1H APOE SERPINE1 AGTR2 PPARA TLR7 CCR7 KCNE2 KCNJ2 CPB2 ADRB1 CD80 SERPINC1 ALOX12B GSDME ESR1 PPARD NR3C1

Column: srep36325-s2.xls-table_s1-Unnamed_36
Caption: Supplementary Dataset 1
Genes (198): PFKP CALM2 NOS3 PTGS1 GABRA1 POLG CYP1A2 MMP3 ADORA1 PRKN DRD3 CD38 HSPA1B ALDH1A3 HSPA4 GP9 SLC2A4 TPO PLAT TSPO CACNA1F RYR1 UGT2B15 GAA CACNA1D CYP11B2 KCNE2 COL1A1 SDHB CPS1 LRP2 CYP2D6 CFTR TLR7 FOS CYP3A5 SSTR1 ATP1A2 SCN2A CHRM4 HTR2C VCL KCNJ2 CXCL8 GNRHR ERBB2 ADCY2 TGFA ADCY1 CYSLTR2 SQLE GRIK1 BLVRA TLR4 ART1 KCNMA1 MPO KCNJ3 CRABP1 CYP3A4 F2R CACNA1H HTR2B FGFR1 AGTR1 SCN1A KCNH2 TP53 CA2 AR HSD11B2 SERPINC1 AOC1 SCN5A RYR2 HTR3A NRF1 MTHFR AGT RHO MMP9 CACNA2D3 KCNA5 ESR1 VDR SLC6A2 PRL PDE5A ANPEP NAGLU MAN2B1 ALOX12B GPI TDP2 SLC6A4 SLC12A3 SREBF1 CASP3 CAT AKR1A1 ADRA1A KCNJ10 EGFR HCAR2 LYZ KCNQ4 IDE NR3C1 HTR1A CCL2 MAPK1 TAT HRAS POLB JAK2 GLA SLC12A1 ABCC2 PARP1 DRD2 KCNQ2 GLUD1 KCNQ1 ALPL ACHE POMC GRPR CYB5A HSPA5 GSDME HTR6 ALPP PPARG CTSD HSPA8 MAOB CHRNA4 BDNF LPL FN1 ITGA2B VIM CYP2C19 GABRA2 LCN2 HSPA1A LCK SNCA SCNN1A PAH EDNRA DBH SERPINE1 CYP2E1 LTB4R HBD PTAFR ACE TYMP ABCC8 HSPA2 AVPR1B CYP2C8 APOE TYR REN GSK3A KCNQ3 UBC MAPK3 SRC BCHE MAOA COMT IL6 JUN SLC25A6 PPARA ADRB1 KCNJ5 CHRM1 DPP4 UQCRC2 PIK3R3 HPRT1 KCNE1 SHBG AQP2 GUCY2C FECH PIK3C2A PLCB1 INSR CACNA1G TNF HTR2A APP PPARD

Column: srep36325-s2.xls-table_s1-Unnamed_37
Caption: Supplementary Dataset 1
Genes (213): HRAS KCNJ9 HSPA1A CYP11B1 FECH AGTR1 NR3C1 HBA2 HPGDS CYP2A6 MPO SCN5A CYSLTR2 SCN3B ACE THBD CACNA1C CAT SCN2B TP53 TNF NTSR1 KCNMA1 SCN1A DRD3 AR LYZ HMGCR NCOA2 CACNA1S FOS AOC1 MAOA PLG GLUD1 GOT2 SHBG GRIN1 LEP CD40 CD19 HCAR2 PRL VDAC2 ABCC8 HSPA2 CYP2C9 DPP6 CRABP1 ALPL CA2 JUN CYP27B1 GHSR ACHE MLNR C5AR1 KCNJ2 MTTP HSPA6 ICAM1 HSPA4 CRP P2RY2 PPARD GABRA1 CTSG APOE ALB F9 GRIK1 HTR2C ATP4A GAA GSK3A VDR ANPEP ADCY1 TPO ABAT GSDME PTGS1 DPP4 FFAR1 MC3R LHCGR POLG GABRA2 EGFR SLC12A3 ESR1 CSF3 SCN7A TH ABCC2 INSR ALOX12B BCHE HTR2A PTAFR NOTCH1 KCNE2 SCN4A PPARG KCNQ1 HIF1A SLC12A1 NFKB1 ADCY2 CYP1A2 EDNRA HSD11B2 PTGS2 KCNQ2 EPO IL6 CACNA1F UQCRC2 PAH GLA IFNG ALPP PIM1 F8 POLB SLC6A4 SREBF1 KCNE1 REN SELP VCL HTR6 AKT1 GNRHR JAK2 CALM3 TYMP ATP1A2 KCNQ3 FGFR1 ARG1 PRKACA PLAT HNMT HSPA12A MMP9 SERPINE1 TLR7 HSPA1B PARP1 FLT3 HSPA5 CHRNA4 MTHFR MAPK3 KCNQ4 NPY NRF1 CFTR DBH CYP2C19 HTR1A NR4A1 GRPR TGFB1 TSPO RYR2 GPER1 MAN2B1 SLC2A4 UNG LPL CD86 LTB4R PIK3R3 SELE CCKBR CACNA1H CYP2E1 SLC25A6 TYK2 PFKP IL4 PDE5A POMC TYR CYP3A4 HGD PTPN1 CYP3A5 CCND1 RYR1 RHO ESR2 PPARA ITGA2B HTR2B KCNH2 ADRA1B ADRB1 HPRT1 TACR2 HMOX1 KCNA5 CYP2D6 HTR3A LRP2 ACLY SCN2A SCN9A SOD1 COMT APP

Column: srep36325-s2.xls-table_s1-Unnamed_38
Caption: Supplementary Dataset 1
Genes (207): BLVRA AVPR1B BGLAP PPARG JAK2 CYP2B6 MPO EDN1 CAT GP9 AR KCNQ2 KCNJ2 POLB CYP2C19 MAOA ANPEP NCOA2 NR4A1 MAPK3 GUCY2C CACNA1F CYP2E1 CYSLTR2 MAN2B1 HTR3A CYP3A4 TP53 FKBP1B HTR2B AKT1 PTGS2 HTR1A SCN3A ACHE APOE KCNJ11 KCNQ3 RYR1 VCL CACNA1H GRIN3A GLUD1 TH HCAR2 HSPA2 PDE5A GOT1 NCOA1 HMGCR ICAM1 CXCL8 PIK3R3 ATP1A2 CD4 ADRA1A MTHFR PRKCG NPY GAA ADCY1 HBA2 TLR7 BCHE HSPA1A POLG CYP1A2 DBH AOX1 SCN2A PFKP GSK3A GHSR APOH UQCRC2 AOC1 CNR1 IL6 CYP1A1 TYMP PROC MAPK1 HSPA5 CHRNA4 HTR6 KCNQ1 TDP2 KCNE2 MAPK14 KCNH2 CYP2D6 LEP INSR GHR MMP9 ITGA2B CXCR2 CFTR POMC KCNA5 LPL PTGFR RYR2 PAH NPR1 CCL21 PARP1 SSTR5 SLC12A1 TPO GABRA1 SERPINC1 JUP PPARA IL23A PTH HSPA4 CYP27B1 CALM2 FOS SELE EGFR KCNJ10 HSPA1B FECH HSPA6 GABRA2 PLCB1 FGFR1 SNCA COMT REN TSPO AGT DRD2 GAL IL1A TOP1 UGT1A9 CTSG SCN1A KCNJ9 GSDME ABCC2 SERPINE1 HTR2C SHBG HMOX1 PRCP NFKB1 CCND1 AKR1A1 DPP6 APOB AGTR1 OPRM1 HTR2A DRD3 SLC12A3 IRS1 FLT3 SLC25A6 PTPN1 ADRB1 G6PD ALOX12B KCNQ4 NRF1 ESR1 CACNA1A TAT IL10 KCNE1 GRIN1 ARG1 NOS1 LRP2 KCND3 CA2 PTGS1 SLC6A4 AVPR1A CACNA1D ALB CYP11B2 CMA1 PTAFR SLC2A4 HPRT1 TNFRSF1A TIMP1 F9 RHO TYR SREBF1 HSPA1L CRABP1 SCN5A PLAT ABCC8 ACE MT-CO1 HBA1 GLA CALM1 APP ADRB2

Column: srep36325-s2.xls-table_s1-Unnamed_39
Caption: Supplementary Dataset 1
Genes (204): HBA2 PARP1 PTGS1 CA2 SLC12A3 CXCL8 HTR2B HBA1 NOX1 PLAT GAA BCR TPMT SLC12A1 CYP11B2 FKBP1A CYSLTR2 HBD KCNQ2 HIF1A GSK3A C5 PTH FGFR1 CYP2B6 DRD3 F9 CD4 GP1BA TNF RET KCNJ2 MAPK14 HTR3A HTR6 PPARG VCL TYR CACNA1A HSPA5 SRC DPP6 MAOB GUCY2C PRL NPR1 ITGA2B CHRNA4 SREBF1 PDE5A KCNQ3 GP9 GABRA1 SLC25A6 SCN1A PAH TGFB1 CYP3A4 DRD2 GSDME ALPL SERPINE1 ATP12A RHO ANGPT1 HRAS POMC CYP3A5 TYMP NTRK2 ADCY1 GCK OPRM1 HSPA1A ATP1A2 PTGS2 ATP4A TLR7 CSNK2A1 ACHE JUN ADIPOQ AQP2 CACNA1H IL4 HSPA2 RYR1 HCRTR1 CDK9 MME MAN2B1 BACE1 MTHFR ADRB1 FLT3 AVPR1B HMOX1 CALM2 CHRNB2 TACR2 JAK2 PLG CACNA1I CALM1 CYP2C19 ENPP1 HTR1A MMP9 ALOX12B KCNE1 ADCY6 STAT3 LCK AKR1A1 SLC6A4 HSPA6 SLC12A2 CACNG1 KCNQ4 CYP1A2 CHRM1 AR MPO PFKP ERBB2 PTGER4 ABCC2 LPL DBH GRIK1 GABRA2 IL6 PPARA TSPO HMGCR ESR1 UQCRC2 ADRA1A MAPK3 HSPA4 INSR SLC2A4 HGD SERPIND1 COMT POLG PTAFR FECH CHRNA10 CA3 HCAR2 CREBBP PLAU POLB HPRT1 ERBB3 SCN2A MIF ACE HDAC8 LRP2 ALDH5A1 CACNA1F GLUD1 EDN1 KCNQ1 RGS2 APOE HSPA1B ABCB1 KISS1R CRABP1 RYR2 CYP2E1 SDHB KCNE2 ICAM1 CYP2D6 AOC1 FASN AGT ABCC8 KCNH2 AGTR1 LEP ALB SIRT1 ABAT GRB14 HTR2A KCNA5 KCND3 CCR1 SSTR2 ANPEP APOB TDP2 AKT1 VDR HTR2C MAOA TPO EGFR GHR

Column: srep36325-s2.xls-table_s1-Unnamed_40
Caption: Supplementary Dataset 1
Genes (202): HSPA2 KCNJ3 HTR2B UGT1A6 ACE CYP3A43 HPRT1 ADRB1 PTGS2 POLG GP9 HBEGF SSTR2 LYZ CYP2C19 GSK3A LCK GRM5 NR1I3 TGFA CYP2A6 CYP1A1 CACNA1H SCN1A CALM2 ATP12A GABRG2 KDM5A ALOX12B CACNA1F F9 TLR7 CFTR SCN2A SLC12A1 CCR2 HSPA1A GAST TOP2B CPT2 ACHE NPY HCRTR1 HTR2C HIF1A VDR ICAM1 KCNJ5 DRD3 CALM1 LRP2 HDAC6 NOTCH1 HSPA1B KCNMA1 KCNQ1 CASP3 TYMP PPARG AOC1 CHRNA4 TDP2 PARP1 APOB KCNE1 ANPEP SLC25A6 EPO ABAT CA2 CCL2 MMP9 COMT TYR BCHE IL4R PRL ADCY1 KCNE2 RARA GAA CYP1A2 SREBF1 KCNQ4 CRABP1 GRPR HTR1A TSPO GSDME FLT3 ERBB2 CYP3A5 ADH7 MPO SCN10A GABRA1 ALPP TPO PDE4B OPRM1 MLNR HTR2A TLR4 PDE5A IL6 KCNQ3 CYP2D6 SLC25A4 FFAR1 CYSLTR2 HBD ATP1A2 ABCC8 MC4R DNMT1 PFKP MAOA SLC2A4 MTOR HRAS TPH1 KCNA5 F2 DAG1 HGF MTHFR AKR1A1 INSR MAPK1 CD4 RHO CYP2E1 SCN8A CXCR1 SERPINE1 KCNQ2 EDN1 DPP4 PIK3R3 PTH POMC MAPK3 GLUD1 MAN2B1 LPL PTAFR FGFR1 CACNA1A SLC12A3 TACR3 SDHB RXRB PLAT ALPL KDR FECH KCNH2 ABCB1 APOH HBA2 HSPA5 HCAR2 CYP3A4 ADRA1A PTGS1 CLCN2 UGT1A1 SIRT1 UQCRC2 ITGA2B ALB CYSLTR1 JUN AGTR1 KCNJ2 SHBG FGF1 PPARA TIMP1 GNRHR JAK2 CACNA2D1 AR NCF2 RYR2 CPT1A BGLAP AKT1 CYP27B1 SERPINC1 EGFR SLC6A4 ESR1 RYR1 HTR3A DBH HMGCR POLB ABCC2 HSPA6 PENK MMP2

Column: srep36325-s2.xls-table_s1-Unnamed_41
Caption: Supplementary Dataset 1
Genes (215): CA2 MMP9 MTOR HGF FFAR1 GRIN1 TSPO PARP1 SSTR2 KCNJ2 ESR1 HTR2B EDNRB KCNE2 KISS1R JAK2 PTH MAPK3 ACHE PLAT SLC2A2 CALM3 CHAT HCAR2 GPR119 SLC6A3 UGT1A1 ABCC2 TMPRSS15 PTGS1 APOH CHRNA2 HSPA4 TLR4 ABAT KCNQ4 ICAM1 ESR2 PIK3R3 LPL GABRA1 SERPINE1 TPI1 NOG CHRNA4 DBH NPY NR1H2 ITGA2B DDC PTPRJ PRL TDP2 FECH DPP6 EGFR PLAU CACNA1F BCHE KCNQ1 IL6 MCHR1 HPRT1 CA3 KCNAB2 PTGS2 ADRB1 GSDME HMGCR CCND1 KCNH2 POLG HMOX1 KCNE1 MAPK1 INSR AGTR1 GABRG2 HSPA1B KCNJ9 AKT1 HTR6 CYP27B1 GOT2 VDR HSPA1A CACNA1C GLUD1 SLC12A1 CYP3A7 MB GSK3B HSPA6 CRABP1 ABCC8 CYP11B2 GAA SLC6A4 KCNQ3 SCN4B RHO C5AR1 HBD DRD3 HTR1B CACNA1G TLR7 TYMP ADCY1 NFKB1 SHBG PDE5A AKR1A1 GRIK1 TGFB1 HRAS ALPP CALM1 SREBF1 GP9 ALB PFKP SELE CSF3 AQP2 IL1A THPO SDHB PTAFR GUSB ATP1A2 CASP3 MLNR MAN2B1 SLC5A1 HSPA2 ALOX12B BSG HTR2A HTR1A IL13 FLT3 SLC12A3 MTHFR CACNA1A F9 PTPN6 RARA SCN1A ANPEP UGT1A6 SRC KCNQ2 PPARG GAST UBC LEP MAOA MTTP SERPINC1 HCRTR1 LRP1B ACAT1 DRD2 MAPK11 CYP2C19 MYB TPO SCN11A KCNJ10 IL1B RYR1 FGFR1 HTR2C MTNR1B AR CXCR1 PAH HBA2 MT-ATP6 POMC F2 GABRA2 PNP SCN2A CYP2E1 CYP3A4 CYP2D6 CYSLTR1 HTR3A ACE LRP2 CPT1A SLC25A6 PPARA GNRHR AOC1 PIK3CG COMT TYR CYSLTR2 MPO POLB CALM2 RYR2 CYP1A2 CYB5A HSPA5 KCNA5 PDGFRB NOS3 UQCRC2 FOS KCNJ11 SLC2A4

Column: srep36325-s2.xls-table_s1-Unnamed_42
Caption: Supplementary Dataset 1
Genes (220): ALOX12B GRIK1 LCK ADRB1 ABCC2 F3 CACNA1A TYR GABRB2 CYP2E1 DRD2 INSR CYP2C19 ICAM1 GOT2 TPO HSPA2 HPRT1 HTR3A VIM PARP1 PFKP CRP CYP2B6 ALB CRABP1 PIK3CG MPO SHBG CCR3 ADCY1 TNF SDHB PDE5A GNRHR CFTR SCN5A SCN4B RXRB NPY TACR3 AKR1A1 PGR LRP2 PPARD JUN PTGS1 SLC12A3 MMP9 GSDME CACNA1G SCN2A KCNQ2 RYR1 GSR CDK6 NCOA1 CACNG3 ATP1A2 GABRA2 EGFR HSPA12A SERPIND1 RXRA SLC12A1 FN1 HSPA4 UQCRC2 BGLAP PTGS2 CACNA1S CACNA2D2 HCRTR1 ABL1 PLA2G1B PAH KCNH2 HGF OPRM1 ANPEP ADRA2A CYP1A2 DBH GAA HTR2B NR1H2 PTGFR CNR1 IL17A CRHR1 KISS1R CCL21 MME AKT1 MAPK14 RHO KCNA5 RYR2 SELE SREBF1 ALPP TLR7 LPL CYP2D6 KCNQ1 TYMP FECH KCNE2 HTR2A NR3C1 PENK POLB IFNG PRKACA GGT1 SLC2A4 STAT1 AR SLC6A4 CHRNA4 PLAU COMT HSPA6 KCNJ3 TDP2 SERPINE1 KCNJ11 GPER1 JAK2 MINK1 HSD11B2 DPP6 TH POLG FOS CACNA1C EDNRB KCNQ3 SLC25A6 PLCB1 REN KCNQ4 SCN1A SCN7A KCNAB2 UBC NAT2 KCNJ2 ITGA2B IRS1 HBEGF ERBB2 LEP SCNN1A F9 HSPA1A FGFR1 HMGCR POMC CXCR4 KCNJ10 ABCC8 ACP3 ENPP1 ACHE IL6 PDE4B GP9 PPARG PPARA C5 CYSLTR1 APOH PTAFR TSPO ESR1 FLT3 IL3 APOB PLAT ABAT LRP1B SNCA MTHFR BCHE CACNA1F HCAR2 MAPK3 HLA-DRB1 SCN9A CCND1 PTPN6 ADRB2 HSPA5 SCN3A GSK3A KCNE1 CYSLTR2 CYP3A4 CCR1 GLO1 NOS2 HTR2C DRD3 ALPL GLUD1 PRL ADCY2 MAPK11 AOC1 GABRA1 PLG SULT1E1 GRIN1 HSPA1B CA2 MAN2B1 SLC6A3 HTR1A AGTR1

Column: srep36325-s2.xls-table_s1-Unnamed_43
Caption: Supplementary Dataset 1
Genes (207): BCHE SLC2A4 NOS2 KCNQ3 HSPA2 CYP2A6 F8 ADCY2 HPRT1 ADCY1 TACR2 CYSLTR1 KCNA5 GRIK1 ITGA2B PRL HTR2B NOTCH1 CAT P2RY2 HBD TLR7 LRP2 COMT KCNJ2 CTSG HMGCR HTR1A CYP2E1 CHRM1 TNF RHO SERPINE1 MIF UGT1A9 CACNA1F MTHFR ABCC8 PTGS1 ICAM1 PDE5A CYP1A2 POLG ACE NFKB2 DBH HSP90AA1 MGMT GSDME CYP27B1 SCN4A ADRB1 CALM2 HTR2C KCNQ4 JAK2 PDE4B ADRB2 GABRA1 NQO1 CACNA1G KCNH2 UBC ADRA1A HSD11B2 CA2 SCN2A SELE KCNQ2 ALPP DRD2 ACP3 SCN1A AKT1 CACNG7 SREBF1 SDHB HTR6 DRD3 ERBB2 SLC12A1 KCNE2 PLG ALB CFTR IL6 F2 PTH SLC18A2 PARP1 TH POLB RYR1 ADCY4 HSPA1A PDGFRB MMP9 FN1 NPY1R GNRHR REN SRC PPARG NR1H2 CASP3 SLC12A3 CACNA1S SCN1B TLR4 CREBBP PAH COX4I1 LPL MLNR IL2 CHRNA4 FGFR1 GOT1 UQCRC2 ALOX12B CHRM2 IL6ST FECH AKR1A1 CYP2C19 PTGFR BCR RBP4 GRIN1 SCN5A EGFR GAA HRAS AR PPARA MAOA CALM1 SHBG CACNA1C MB ADCY9 MPL MAN2B1 CYP2B6 LEP SCN8A ALPL AGTR2 AGTR1 AQP2 SELP JAK1 HTR3A AGT FLT3 PLAT KCNQ1 ACHE AOC1 GZMB PRCP MAPK3 CRABP1 CYP2D6 F9 GABRA2 TPO CMA1 PLA2G2A SSTR5 RYR2 ESR1 TYMP PFKP TGFB1 CYSLTR2 CYP3A43 MAPK8IP1 HSPA4 PTAFR INSR ALOX5 TGFB3 KCNE1 SLC6A4 CYB5A UNG MPO ABCC2 IGFBP1 CACNA1H HSPA1B HCAR2 GOT2 DPP6 E2F1 POMC SLC22A12 HSPB1 HTR2A SLC25A6 ATP1A2 GLUD1 TYR ABAT FKBP1B CYP3A4

Column: srep36325-s2.xls-table_s1-Unnamed_44
Caption: Supplementary Dataset 1
Genes (210): CHAT EGR1 KCNQ2 KCNQ1 ALPL CYP2C19 HPRT1 CACNA1D DBH PTPN1 ABCC8 TP53 CACNG7 UQCRC2 ITGA2B UGT1A6 CACNA1H GAA CYP2D6 SCN1A GRIN1 APOB KCNJ10 MAN2B1 PYGM MLNR TPH1 ABL1 KLK2 PTH APP CTLA4 ACE CYP11B2 IL1A AR LTA4H PFKP AOC1 PTGS2 TPO TDP2 BCR KCNA5 SDHB VIM CACNA1F HTR2C ALB TSPO ERBB2 TACR1 SCN7A POLG FOS KCNQ4 HSPA4 ADRB1 CYSLTR1 PIK3CG KCNE2 NPEPPS PARP1 LRP2 FECH PPARA OPRD1 TYMP SCN2A SCN3B LCK IRS1 GABRA2 TYR MAPK1 KCNH2 MAOA SRC GSDME CHRNA4 HSD11B2 CRP TH CACNA1C PRL ERBB3 ABCC2 PPARG ICAM1 SLC6A4 CTSG IGF1R UBC ACHE NOTCH1 PLAT MAPK3 PTAFR ADCY3 ALPP SCN8A PRKCB CRABP1 FOLH1 AVPR1B SLC12A1 DES AKR1A1 CALM3 COL1A1 ADCY1 REN PDE5A SERPINE1 HTR3A KCNQ3 OPRM1 DRD3 ATP1A2 CCND1 TLR7 CALM1 RYR1 VDR UGT1A1 TBXA2R HTR2B FGF4 MMUT ATP2A1 COMT DDC F9 HMOX1 POMC CYP1A2 F3 CCL21 GPX1 CYP3A4 PTGS1 ALOX12B SELE HTR2A JAK2 FGFR1 CA2 GP9 RYR2 BCHE TGFB1 DRD4 GLUD1 HCAR2 MTHFR CYSLTR2 ENPP1 HSPA1B MMP9 TACR3 NPY5R SREBF1 SHBG AGTR1 IL6 KCNJ2 PLA2G1B PTPN12 AKT1 MPO CACNG8 POLB CYP2E1 ANPEP CCR5 HTR1A FLT3 CYP2C8 SLC25A6 PLG GP1BA RHO CRABP2 CYP26A1 IL10 PPIA SLC12A3 ADRA1A HMGCR DPP6 HBA2 AQP2 ADCY2 G6PC1 SCN4A GABRA1 KCNE1 GSK3A INSR MT-ND1 SLC2A4 CFTR CD4 HSPA1A SERPINC1 JUN SCN3A IL1B SCN1B ESR1

Column: srep36325-s2.xls-table_s1-Unnamed_45
Caption: Supplementary Dataset 1
Genes (199): CA2 HTR3A CCND1 FLT3 CETP PTAFR POMC PTGS2 ALOX12B CYP2C19 MAPK3 NOTCH1 TSPO PLA2G1B IRS1 ABCB1 GP9 AKT1 SLC25A6 GRIN1 HCAR2 VIM DRD3 SLC2A4 COMT ESR1 HBA2 ADCY3 KCNQ4 CACNA1H APOC3 CYP11B2 MAOA KCNJ2 BMP2 AVPR2 JAK2 KCNJ11 KCNE1 HSPA5 MLNR KCNH2 PPARA PRCP SDHB HRAS PRKCD GPER1 MMP9 CALM2 GSDME TYMP SLC12A3 SCN2B ADRB2 CYP1A2 SREBF1 NPY5R IRS2 HTR1B FECH KCNQ2 HTR2B DHFR BCHE SCN2A JUN SCN3B MT-CO1 AOC1 ALB APP CSF2 CCN2 PTGS1 LRP2 RXRA CXCL8 CYP2E1 LEP DRD4 CHRNA4 HTR2A CPT2 AKR1B1 ADRA1D GUCY2C PRKACA TNF GABRG2 FOS SLC12A1 AGTR1 HMGCR DBH CFTR CACNA1S UQCRC2 ABCC2 ABAT RHO FGFR1 ADCY1 ADRB1 ATP1A2 PLAT SLC6A4 TYR VDR CALM1 ITGA2B ANPEP ACE PDE5A CYSLTR2 HTR2C GNRHR STAT3 SERPINE1 CXCR4 MIF GCGR GAA GABRA2 SCN1A NOS3 CPT1A CYP3A4 CYP11B1 POLB MPO ALPL ALOX5AP GABRA1 TP53 KCNQ3 RYR2 CRABP1 KISS1R SOD1 ABCC8 CYP2B6 SMO ARG1 KCNE2 TACR1 F3 GLUD1 BMP7 IL2 LRP5 KCNQ1 GSTM2 HSD11B2 TLR7 ACHE KCNA5 SLC2A1 PPARG HTR1A PARP1 RYR1 CYP2D6 F9 CACNG7 IGF1R CFD SCN8A AKR1A1 PFKP SRC NOS2 AQP2 HPGDS AR HPRT1 PRL MYC IL6 SERPINC1 OPRM1 TPO MAPK1 MTHFR CASP1 POLG AGT MAN2B1 BLVRA CCR5 ICAM1 CTF1 CACNA1F DRD2 HSPA4 GLA HSPA2 LPL HSPA1A

Column: srep36325-s2.xls-table_s1-Unnamed_46
Caption: Supplementary Dataset 1
Genes (214): AGTR1 DRD2 PPARG CACNA2D4 SDHB ATP1A2 GSDME VIM NOX1 SLC2A4 KCNQ4 CBS CA2 TH AGT PLAUR AQP2 PGR APOH PPARA KCNH2 ABCB1 SLC25A6 MTHFR HTR3A GNRHR MAN2B1 FOS KCNA5 CACNA1S CHRNA4 CHRM1 LEP GSTM1 GLUD1 FFAR1 PTH AR CRP CYSLTR2 SST ESR1 COMT CYP2C19 DBH MYC GRIN1 SREBF2 F3 MAOA CRABP1 KCNQ1 PTGS2 SLC6A3 CFTR PLAT PRKCG HSPA5 CACNA1A NCOA2 SLC12A1 AKR1C2 CACNG7 HDAC1 CYP2E1 IMPDH2 HSPA2 CREBBP PTAFR SRC SSTR1 CACNA1F CACNA1H CALM1 JAK3 GCK VDR CXCL8 RHO PARP1 NOTCH1 MMP9 HTR2B HCAR2 SLC6A4 HSD11B2 BCHE KCNQ2 AKT1 CD40 POLB CYP2A6 POMC KCNE1 FGFR2 SCNN1A KCNQ3 GRM2 FLT3 KCNJ5 ERBB2 S1PR1 ADCY2 HTR2A TDP2 CYP3A4 CYP2D6 ALOX12B SCN2A F9 TXN ACHE DPP6 IL6 CCL2 HSPA1B TP53 ADCY1 REN PRL C5AR1 APP CFD TSPO PIN1 UGT2B15 MPO GP9 AKR1A1 LYZ EDNRA ITGA2B FGFR1 AGRP COL1A1 STAT3 HIF1A ALB SCN1A SLC12A3 CLU EDNRB HRAS OPRM1 UQCRC2 TBXA2R KCNJ3 VWF KCNE2 CYP1A2 FECH PTGS1 SREBF1 CYP3A5 ABCC2 HSPA1A CYP3A43 CPB2 TYR PFKP GABRA1 FN1 CMA1 SLC18A1 RYR1 IL10 NOS3 PDE5A JAK2 GRIA1 PLA2G2A HSPA4 JUN GAA ANPEP AOC1 CDK9 MAPK3 ADRB1 TLR7 IL1B HTR1A HMGCR SIRT1 RYR2 ARG1 CALM2 INSR BDNF TGFB1 CALM3 ACE HTR2C HTR3B POLG CACNA1I IL4 ABCC8 KCNJ2 NQO1 TPO HBA2 GABRA2 MAOB CYP2B6 SERPINE1 DRD3 UBC TYMP CTSG HPRT1 LRP2 IRS1 APOE

Column: srep36325-s2.xls-table_s1-Unnamed_47
Caption: Supplementary Dataset 1
Genes (213): CYP1A2 EGFR SERPINE1 MAPK3 TTR KCNJ11 ADCY1 HTR2A HSPA4 COMT FDFT1 NR1I3 CYP27B1 GCGR MCL1 PLA2G1B HTR2B JAK2 SRC AKT1 SELE DHPS TYMP TNFRSF1A MLNR KCNQ4 MAPK14 CASP3 MAN2B1 TPO MAOA SST CYP2E1 TLR9 CHRNA4 MMP9 ALOX12B FGFR1 LEP BDNF GAA CD19 PPARA PFKP SREBF1 KCNAB2 EPHX2 AGT KCNJ3 KCNQ3 SCN1A HSP90AA1 RYR2 KCNJ2 SREBF2 IL6 MPO CD36 KCNQ1 HBA1 RXRA VDR UQCRC2 TLR7 CYP3A5 HSD11B2 GABRA1 TNF CYP11B1 FASN CCND1 RYR1 GSK3A GSDME ALB DPP6 SLC6A2 HRAS ESR1 NOS3 HSPA1A ACE CYP2A6 POLG TSPO KCNQ2 VAMP2 COL1A1 AGTR1 SLC6A4 SCN3B PLAUR AK1 F9 F8 F3 ADRB1 CACNG3 CGA ANXA5 TDP2 ADH7 SLC12A1 ENPP1 IRS1 ADCY2 AOC1 CACNA1F ITGA2B SCN2A CACNA1D HCAR2 AQP2 MTHFR GRIN1 CYSLTR2 HBA2 ALPL HTR1A ADRA1D HSPA1B LCN2 EDNRA COX4I1 SCN4B APP LRP2 GLUD1 PARP1 EDN1 HTR3A MT-ND1 PTGS1 HPRT1 SLC25A6 BCHE CRHR1 GNRHR HCRTR1 LPL CYP2C19 CALCRL GPR55 POLB AR ABCC8 KCNE2 ICAM1 EPHX1 DRD3 PDE5A OPRM1 HTR2C MINK1 SLC12A3 ACHE ROS1 CRABP1 ANPEP AKR1A1 SIRT1 ATP1A2 TLR4 DBH PPARG RHO GRIK1 CASP8 CPB2 NTRK3 TP53 PLAT UBC JUN CA2 CACNA1A SELP KCNA5 KCNE1 PTAFR HBD PRL PLCB1 APOE NPY CTSG CYP2D6 TYR SCN4A STAT1 FECH STAT3 CYP11B2 ABCC2 ABAT KCNH2 EGR1 HMGCR HTR1B HSPA6 TH HSPA5 CYP3A4 NPY4R CXCR3 FOS POMC CACNG1 CD27 CCNA2 CHRM4 SDHB CALM1

Column: srep36325-s2.xls-table_s1-Unnamed_48
Caption: Supplementary Dataset 1
Genes (218): PTGS1 TSPO ADRA1A SREBF1 REN POMC FECH AR EGFR MPO UQCRC2 TPO TLR7 PLAUR HSPA2 EDNRA FGFR1 APOE AKT1 CYP27B1 KCNE2 HBEGF HCAR2 HTR1A ARG1 IL3 CRABP1 SCN1A SELE RGS2 SSTR1 ADCY1 TYR ANGPT1 ITGA2B SCN2A PPARA TGFB1 CYP3A43 MAOA CYP2B6 IRS1 MTHFR SLC12A3 HTR2C CYP2D6 MMP1 CACNA1S PFKP COMT PLA2G1B CALM3 PIM1 MMP2 ACHE STAT3 IFNG HSD11B2 CHRNA4 HMGCR HDAC4 RPS6KA6 IGF1R CYSLTR1 LAP3 IGFBP1 LEP GABRG2 CYB5R3 ATP1A2 BCHE RHO DRD5 SCNN1G LRP2 CACNA2D1 SCN2B GRIN1 LYZ PLAT TH UBA3 UMOD MAPK3 KCNQ2 PRKCD DRD3 GSK3A RYR1 AQP2 HGF G6PC1 BDNF TYMP LRP3 IL2RB ADRB2 CD40 CASP3 HBD PAH DRD2 DBH VWF POLB SLC2A4 SLC12A1 GSDME CACNA1H PRKCG GPT DDC GRM2 HTR2A KCNJ2 SST CD38 HPRT1 TLR4 CYSLTR2 HSPA4 DPP6 CA2 KCNE1 CYP3A4 GABRA1 KCNQ4 GLA HTR2B CALM1 HTR3A ALOX5AP SERPINE1 AOC1 CSF1 MMP3 KCNQ1 GLO1 ADCY2 MAN2B1 ALPP ACE2 SCN7A CCL2 ENPP1 HSPA1B F3 ALOX12B IL6 UBC PTAFR PTGDR2 AGT MAPK1 CCND1 PDE5A AVPR1A F9 GP9 PPARG ABCC8 ANPEP PRL JUP PARP1 AKR1A1 CD4 CACNA1F FN1 HTR6 CYP1A2 ABCC2 CYP2E1 MAPK14 SLC25A6 HSPA5 ANXA2 NTSR1 COX4I1 KCNMA1 AGTR1 GOT2 UGT1A9 SIRT1 KCNH2 C5AR1 NR1H2 HBA1 HSPA1A FASN GLUD1 JAK2 TP53 TGFB3 CYP2C19 ACO2 KCNA5 CYP11B2 MCHR1 LPL SDHB EDN1 FKBP1A GAA ADRB1 OPRM1 KCNQ3 SLC6A4 RAF1 GGT1 POLG CCR3 NOTCH1 MMP9 FLT3 GABRB2 RYR2 ESR1

Column: srep36325-s2.xls-table_s1-Unnamed_49
Caption: Supplementary Dataset 1
Genes (210): CYP3A43 SLC6A4 KCNH2 MAPK11 MMP9 SCN9A PPARG ADCY1 SCN8A CRABP1 CYP11B2 ACHE SERPINC1 KCNJ2 GLUD1 GAA DBH AGTR1 PTGS1 PPARA APOB MT-ND1 TNF PDE5A UGT2B15 SCN2A ADIPOQ PFKP PPIB SERPINF2 GCK HTR3A CDK2 LYZ FGFR1 LRP2 DDC ENPP1 CCR7 JAK2 LGALS3 GSTM1 EDNRA CACNA1F PTGS2 CALM2 HMGCR CHRNA4 CYSLTR1 MAPK3 MAPK1 STAT3 EDN1 CTSG REN CYP1A1 SCN1A MTHFR NOS2 SLC2A4 AP2A2 POLB F3 TSPO SST GRIN2C HTR2C RYR2 ADRB2 ADRB1 KCNE1 AQP2 PYGM CACNG7 KCNQ1 SDHB PIK3R3 TNFRSF10B BCHE KCNQ3 CSF2RA CYP2E1 ADCY2 POLG COMT HSD11B2 PRL OXTR DPP6 TLR7 ABCC8 CA2 ALPP MPO SCNN1A RAF1 GGT1 APOE C1S GRIN1 H4C16 TRPA1 ACE KCNQ4 INSR CHRNA2 CFTR TOP1 MAOA POMC MMP3 AR ALOX12B F5 TYR CACNA2D1 PLAUR PTH SERPIND1 RYR1 TDP2 HTR2A GABRA2 CCR1 ITGA2B KCNJ9 CACNA1S CCL2 MMP8 CHRNA7 F9 ADRA1A HSPA4 UQCRC2 IL6 MMP2 ABCC2 HBEGF SREBF1 SLC2A2 MMP1 GGT7 FASN CYP2D6 CYP1A2 KCNJ3 PLG TPH1 ATP1A2 CACNG6 PARP1 IGFBP1 SLC12A3 TP53 SCN2B PLAT CYP2B6 GABRB2 SLC25A6 HRAS C5 TPO GABRA1 AGTR2 HPRT1 RHO CACNA2D2 GP9 EGFR GSDME FLT3 NPY2R KCNA5 G6PD EDNRB CYP3A4 ESR1 MAN2B1 SHBG CYSLTR2 TYMP CYP3A5 AOC1 CACNA1G GCGR FECH HTR2B DRD3 AKR1A1 UBC LSS NOS3 CTSD KCNQ2 NCOA1 GRIK1 SERPINE1 DHPS CYP2C19 FOS HTR1A STAT6 KCNE2 CYP2A6 ATP2A3 CACNA1C SLC12A1 LEP GSK3A PTAFR

Column: srep36325-s2.xls-table_s1-Unnamed_50
Caption: Supplementary Dataset 1
Genes (152): HTR2B KCNQ3 ITGA2B ATP1A2 HTR2C F5 LRP2 NR1I3 PRL ALOX12B PRKCG CHRM4 TPH1 ACP3 ACHE CASP1 F9 PLG PTAFR KCNE1 COL1A1 GFPT1 SCN7A SCN1A GABRB2 NPR1 SDHB H4C3 NR3C1 PTGIR CLCN2 AGTR1 KCNQ1 SSTR5 LONP1 EGFR EDN1 RYR1 CYSLTR2 SLC6A4 KCNJ2 CYP2C9 KCNH2 AGT ADCY2 AR IL4 TSPO CALM3 CYP3A4 KDR SRC KCNQ2 TYR FN1 INSR CHRNA10 CACNA2D1 ABCC8 CETP CALM1 CYP17A1 PTH TPO JAK2 THRA MAN2B1 TNFRSF10A PTGS2 CA2 AVPR2 FFAR1 MAPK3 GABRA1 BCHE RARA SCN2A SLC25A6 IL7 VWF GAA SST POMC ALPP CRABP1 HTR2A MPO AGTR2 DRD3 POLB F8 ADRB1 CHRNA4 SERPINE1 ABAT PFKP AKT2 PPARG BDNF SLC12A3 CFTR TLR7 ANPEP LEP GSDME KCNJ5 KCNMA1 RYR2 KCNA5 ESR1 GLA GCK CYP2C19 CYP2E1 FECH HBEGF APP POLG CACNA1F KCNE2 DBH SLC2A4 GLUD1 CXCL8 HTR3A IL2 HPRT1 NPY FKBP1B MTHFR PTGS1 TMIGD3 KCNAB2 KCNJ3 IL6 CYP2B6 ABCC2 SLC26A4 DRD4 CACNA1H SCN2B CCL2 CYP1A2 KCNQ4 LTB4R FGFR1 ERBB2 PPARA DRD2 NPY2R TPI1 TNFRSF10B
